Paper: PMC7471930
Gene lists read by software from the paper's tables and supplementary files (Rummagene). Names were converted to human gene symbols, whatever the organism studied; row order is not kept.

Column: Data_Sheet_1.docx-0-BRCA1
Caption: research purposes, in accordance with the Declaration of Helsinki. Detailed methodology is available in **Supplementary Appendix**  Click here for additional data file
Genes (9): APC, BRCA2, CDH1, MLH1, MSH2, MSH6, PMS2, RB1, TP53

Column: Data_Sheet_1.docx-0-PTEN
Caption: research purposes, in accordance with the Declaration of Helsinki. Detailed methodology is available in **Supplementary Appendix**  Click here for additional data file
Genes (9): ATM, BAP1, BMPR1A, BRIP1, CDKN2A, CHEK2, DICER1, PALB2, SMAD4

Column: Data_Sheet_1.docx-0-STK11
Caption: research purposes, in accordance with the Declaration of Helsinki. Detailed methodology is available in **Supplementary Appendix**  Click here for additional data file
Genes (9): CDK4, ENG, FANCA, FH, FLCN, MUTYH, POLD1, POLE, VHL

Column: Data_Sheet_1.docx-0-FANCB
Caption: research purposes, in accordance with the Declaration of Helsinki. Detailed methodology is available in **Supplementary Appendix**  Click here for additional data file
Genes (9): FANCC, FANCD2, FANCE, FANCF, FANCG, FANCI, FANCL, FANCM, MEN1

Column: Data_Sheet_1.docx-0-RET
Caption: research purposes, in accordance with the Declaration of Helsinki. Detailed methodology is available in **Supplementary Appendix**  Click here for additional data file
Genes (8): NF1, NF2, PRKAR1A, PTCH1, RAD51C, SUFU, TSC1, TSC2

Column: Data_Sheet_1.docx-1-ABL1
Caption: research purposes, in accordance with the Declaration of Helsinki. Detailed methodology is available in **Supplementary Appendix**  Click here for additional data file
Genes (14): AKT1, ALK, APC, AR, ARAF, BRAF, BRCA1, BRCA2, CCND1, CCND2, CCND3, CD274, CDK4, CDK6

Column: Data_Sheet_1.docx-1-CDKN2A
Caption: research purposes, in accordance with the Declaration of Helsinki. Detailed methodology is available in **Supplementary Appendix**  Click here for additional data file
Genes (15): CSF1R, CTNNB1, DDR2, DPYD, EGFR, ERBB2, ESR1, EZH2, FBXW7, FGFR1, FGFR2, FGFR3, FLT1, FLT3, FLT4

Column: Data_Sheet_1.docx-1-GATA3
Caption: research purposes, in accordance with the Declaration of Helsinki. Detailed methodology is available in **Supplementary Appendix**  Click here for additional data file
Genes (15): GNA11, GNAQ, GNAS, IDH1, IDH2, JAK2, JAK3, KDR, KEAP1, KIT, KRAS, MAP2K1, MAP2K2, MET, MLH1

Column: Data_Sheet_1.docx-1-MSH2
Caption: research purposes, in accordance with the Declaration of Helsinki. Detailed methodology is available in **Supplementary Appendix**  Click here for additional data file
Genes (15): MSH6, MTOR, NF2, NFE2L2, NRAS, NTRK1, PDCD1LG2, PDGFRA, PDGFRB, PIK3CA, PIK3R1, PMS2, PTCH1, PTEN, RAF1

Column: Data_Sheet_1.docx-1-RB1
Caption: research purposes, in accordance with the Declaration of Helsinki. Detailed methodology is available in **Supplementary Appendix**  Click here for additional data file
Genes (11): RET, RNF43, ROS1, SMAD4, SMO, STK11, TP53, TSC1, TSC2, UGT1A1, VHL
